Paper: PMC5797424
Source: Rummagene, which extracts columns of genes from supplementary tables. Genes are given as human symbols even where the study used another organism, and not in the table's order.

Column: fnmol-11-00008.nxml--Gene
Caption: Table **1**  1a/1b isoform specific primers for human IgLON gene transcripts optimized for the current studyLSAMPNTMOPCMLNEGR1IgLON5HPRT1
Genes (5): HPRT1, LSAMP, NEGR1, NTM, OPCML

Column: fnmol-11-00008.nxml--Unnamed_0
Caption: Table **1**  1a/1b isoform specific primers for human IgLON gene transcripts optimized for the current studyLSAMPNTMOPCMLNEGR1IgLON5HPRT1
Genes (5): IGLON5, LSAMP, NEGR1, NTM, OPCML
